Paper: PMC12866291 (part 2 of 2)
Gene lists read by software from the paper's tables and supplementary files (Rummagene). Names were converted to human gene symbols, whatever the organism studied; row order is not kept.

Column: 12916_2025_4605_MOESM3_ESM.xlsx-OMIM-Unnamed_5
Genes (177): AARS1 ACTL6B ADAM22 ALDH7A1 ALG14 AP3B2 ARV1 ASAH1 ATN1 ATP1A2 ATP1A3 ATP6V0A1 ATP6V0C ATP6V1A CACNA1A CACNA1E CACNA1H CACNA2D1 CACNB4 CAD CASR CDK19 CDKL5 CELF2 CERS1 CHD2 CHRNA2 CHRNA4 CHRNB2 CILK1 CLCN2 CLN8 CNPY3 CNTN2 CPA6 CPLX1 CSTB CUX2 CYFIP2 DALRD3 DENND5A DEPDC5 DMXL2 DNM1 DOCK7 EEF1A2 EFHC1 EPM2A FBXO28 FGF12 FRRS1L FZR1 GABBR2 GABRA1 GABRA2 GABRA5 GABRB1 GABRB2 GABRB3 GABRD GABRG2 GAD1 GAL GLS GLUL GNAO1 GOSR2 GOT2 GRIN1 GRIN2A GRIN2B GRIN2D GUF1 HCN1 HCN2 HCN4 HID1 HNRNPU IER3IP1 ITPA KCNA2 KCNB1 KCNC1 KCNC2 KCNH5 KCNK4 KCNMA1 KCNQ2 KCNT1 KCNT2 KCTD7 LGI1 LMNB2 LNPK MARCHF6 MAST3 MDH1 MDH2 MED23 MTHFS NACC1 NAPB NARS1 NBEA NCDN NECAP1 NEUROD2 NHLRC1 NPRL2 NPRL3 NSF NTRK2 OXR1 P4HTM PACS2 PARS2 PHACTR1 PIGA PIGB PIGP PIGS PLCB1 PLPBP PPP3CA PRDM8 PRICKLE1 RAPGEF2 RELN RHOBTB2 RNF13 RORA RORB SAMD12 SCARB2 SCN1A SCN1B SCN2A SCN3A SCN8A SEMA6B SETD1A SIK1 SLC12A5 SLC13A5 SLC1A2 SLC25A12 SLC25A22 SLC2A1 SLC32A1 SLC38A3 SLC6A1 SLC7A6OS SNAP25 SNF8 SPTAN1 ST3GAL3 STARD7 STRADA STX1B STXBP1 SV2A SYNJ1 SZT2 TBC1D24 TNRC6A TRAK1 TRAPPC4 TRAPPC6B UBA5 UFSP2 UGDH UGP2 USP25 WWOX YEATS2 YIPF5 YWHAG

Column: 12916_2025_4605_MOESM3_ESM.xlsx-TTD-RdRp
Genes (35): ABAT ADK ALDH3A2 CACNA1G CASP1 CYP46A1 DMD DPYSL2 GABRA1 GABRB2 GABRG2 GABRG3 GALR1 GRIA1 GRIK1 GRIN1 GRIN2A GRIN2B GSC2 HDAC9 HRH3 HTR1D HTR3A ITGA4 KCNQ3 MAOA MTNR1B SCN11A SCN5A SCN8A SLC12A5 SLC6A1 SV2A TACR3 TSPO

Column: 12916_2025_4605_MOESM4_ESM.xlsx-Sheet1-CACNA1H
Genes (1959): AAAS AARS1 AARS2 AASS ABAT ABCA1 ABCA2 ABCA5 ABCA7 ABCB1 ABCB7 ABCC6 ABCC8 ABCC9 ABCD1 ABCD3 ABHD12 ACAD9 ACADM ACADS ACADSB ACADVL ACER3 ACMSD ACO2 ACOT7 ACOX1 ACSF3 ACSL4 ACTB ACTG1 ACTL6B ACVR1 ACVRL1 ACY1 ADA2 ADAM22 ADAR ADARB1 ADAT3 ADCY5 ADD1 ADD3 ADGRG1 ADGRL1 ADGRV1 ADK ADNP ADPRS ADRA2B ADSL AFF2 AFF3 AFG2A AFG2B AFG3L2 AGA AGGF1 AGK AGL AGO1 AGRN AGTR2 AHI1 AHSG AIFM1 AIMP1 AIMP2 AKT1 AKT2 AKT3 ALAD ALDH18A1 ALDH1B1 ALDH3A2 ALDH4A1 ALDH5A1 ALDH7A1 ALDOB ALG1 ALG11 ALG12 ALG13 ALG14 ALG2 ALG3 ALG6 ALG8 ALG9 ALKBH8 ALMS1 ALPL ALS2 ALX4 AMACR AMER1 AMPD2 AMT ANK2 ANK3 ANKH ANKLE2 ANKRD11 ANO10 ANO3 ANO4 ANOS1 AP1G1 AP1S2 AP2M1 AP3B2 AP3D1 AP4B1 AP4E1 AP4M1 AP4S1 AP5Z1 APC2 APOB APOE APP APTX AQP2 ARCN1 ARF1 ARF3 ARFGEF1 ARFGEF2 ARG1 ARHGAP31 ARHGEF15 ARHGEF6 ARHGEF9 ARID1A ARID1B ARID2 ARL13B ARMC9 ARNT2 ARSA ARV1 ARVCF ARX ASAH1 ASCL1 ASH1L ASL ASNS ASPA ASPM ASPNAT ASS1 ASTN1 ASTN2 ASXL1 ASXL2 ASXL3 ATAD1 ATAD3A ATIC ATL1 ATM ATN1 ATP13A2 ATP1A1 ATP1A2 ATP1A3 ATP2A2 ATP2B1 ATP2B3 ATP5F1A ATP5F1E ATP5PO ATP6AP1 ATP6AP2 ATP6V0A1 ATP6V0A2 ATP6V0C ATP6V1A ATP6V1B2 ATP7A ATP7B ATP8A2 ATP9A ATPAF2 ATR ATRIP ATRX ATXN1 ATXN10 AUH AUTS2 AVPR2 B3GALNT2 B3GLCT B4GALT1 B4GAT1 B9D1 BAP1 BCAP31 BCKDHA BCKDHB BCKDK BCL11A BCL11B BCOR BCR BCS1L BDNF BICD2 BLOC1S1 BLTP1 BMP2 BMP4 BOLA3 BPNT2 BPTF BRAF BRAT1 BRCC3 BRD4 BRWD3 BSCL2 BSN BTD BUB1 BUB1B BUB3 C12orf57 C19orf12 C2orf69 CA8 CABP4 CACNA1A CACNA1B CACNA1C CACNA1D CACNA1E CACNA1G CACNA1I CACNA2D1 CACNA2D2 CACNB4 CACNG2 CAD CALM1 CALM2 CALM3 CAMK2A CAMK2B CAMK2D CAMKMT CAMSAP1 CAMTA1 CAPRIN1 CARD9 CARS2 CASK CASP1 CASR CBL CBS CC2D1A CC2D2A CCBE1 CCDC22 CCDC88A CCDC88C CCM2 CCND2 CCNQ CCR1 CD96 CDC42 CDC42BPB CDH11 CDH15 CDK10 CDK19 CDK5 CDK5RAP2 CDK6 CDKL5 CDKN1C CDON CELF2 CELF4 CENPE CEP104 CEP120 CEP128 CEP135 CEP152 CEP164 CEP290 CEP41 CEP57 CEP63 CEP85L CERS1 CERS2 CERT1 CHAMP1 CHAT CHCHD10 CHD2 CHD4 CHD5 CHD7 CHD8 CHKA CHKB CHL1 CHMP2B CHRNA1 CHRNA2 CHRNA4 CHRNA7 CHRNB1 CHRNB2 CHRNE CIC CILK1 CIT CKAP2L CLCF1 CLCN2 CLCN3 CLCN4 CLCNKA CLCNKB CLDN16 CLDN5 CLEC7A CLIC2 CLIP1 CLMP CLN3 CLN5 CLN6 CLN8 CLP1 CLPB CLPP CLTC CNKSR1 CNKSR2 CNNM2 CNOT3 CNOT9 CNPY3 CNTN2 CNTN4 CNTNAP2 COA3 COA5 COA7 COA8 COASY COG1 COG2 COG3 COG4 COG5 COG6 COG7 COG8 COL13A1 COL18A1 COL25A1 COL4A1 COL4A2 COL6A2 COL6A3 COLGALT1 COMT COPB2 COQ2 COQ4 COQ6 COQ7 COQ8A COQ8B COQ9 COX10 COX11 COX14 COX15 COX20 COX4I2 COX6B1 COX7B COX8A COXFA4 CP CPA6 CPAP CPLANE1 CPLX1 CPOX CPS1 CPSF3 CPT1A CPT2 CRADD CRB2 CRBN CREBBP CRELD1 CRH CRHR1 CRIPTO CRKL CRLF1 CRPPA CSF1R CSMD1 CSNK1G1 CSNK2A1 CSNK2B CSPP1 CSTB CTBP1 CTC1 CTCF CTLA4 CTNNA2 CTNNB1 CTNND2 CTR9 CTSA CTSD CTSF CTU2 CUL3 CUL4B CUX1 CUX2 CXCR4 CYC1 CYFIP2 CYP27A1 CYP27B1 CYP2C9 CYP2R1 CYP2U1 CYP46A1 D2HGDH DAG1 DALRD3 DARS1 DARS2 DBH DBT DCC DCHS1 DCX DDC DDHD2 DDOST DDX3X DEAF1 DEGS1 DENND2B DENND5A DENND5B DEPDC5 DES DGKD DGUOK DHCR24 DHCR7 DHDDS DHFR DHFR2 DHODH DHPS DHX16 DHX30 DIAPH1 DIP2B DIS3L2 DISP1 DKC1 DLAT DLD DLG1 DLG2 DLG3 DLG4 DLGAP2 DLL1 DLL4 DMBX1 DMD DMXL2 DNA2 DNAJC19 DNAJC5 DNAJC6 DNASE1L3 DNM1 DNM1L DNM2 DNM3 DNMT1 DNMT3A DOCK3 DOCK6 DOCK7 DOCK8 DOLK DPAGT1 DPH5 DPM1 DPM2 DPM3 DPYD DPYS DPYSL2 DROSHA DSC2 DSCAM DSP DTYMK DUSP6 DVL1 DYNC1H1 DYRK1A EARS2 EBP ECE1 ECHS1 ECM1 EDC3 EDNRB EEF1A2 EEF2 EFHC1 EFHC2 EFTUD2 EGF EHHADH EHMT1 EIF2AK2 EIF2AK3 EIF2B1 EIF2B2 EIF2B3 EIF2B4 EIF2B5 EIF2S3 EIF3F EIF4A2 EIF4E ELMO2 ELOVL4 ELP2 ELP4 EMC1 EMC10 EMG1 EML1 EMX2 EN2 ENG ENTPD1 EOGT EP300 EPB41L1 EPG5 EPM2A ERBB4 ERCC1 ERCC2 ERCC3 ERCC4 ERCC5 ERCC6 ERCC8 ERF ERLIN2 ERMARD ESAM ESCO2 ETFA ETFB ETFDH ETHE1 EXOC6B EXOC7 EXOSC3 EXOSC8 EXT2 EXTL3 EZH2 EZR FA2H FADD FAM111A FAM50A FAR1 FARS2 FAS FASN FASTKD2 FAT4 FBP1 FBXL3 FBXL4 FBXO11 FBXO28 FBXO31 FCSK FDFT1 FDXR FGD1 FGF12 FGF13 FGF14 FGF17 FGF23 FGF8 FGFR1 FGFR2 FGFR3 FGFRL1 FH FHL1 FIG4 FKRP FKTN FLI1 FLII FLNA FLNB FLRT3 FLVCR1 FLVCR2 FMN2 FMR1 FOLR1 FOXG1 FOXH1 FOXP1 FOXP2 FOXRED1 FRG1 FRMD5 FRMPD4 FRRS1L FTCD FTL FTO FTSJ1 FUCA1 FUT8 FXN FXYD2 FZR1 G6PC1 GAA GABBR1 GABBR2 GABRA1 GABRA2 GABRA3 GABRA5 GABRA6 GABRB1 GABRB2 GABRB3 GABRD GABRE GABRG2 GABRG3 GABRQ GABRR1 GABRR3 GAD1 GAL GALC GALNT2 GALR1 GALT GAMT GAS1 GATA3 GATA6 GATAD2B GATM GBA1 GBA2 GBE1 GCDH GCH1 GCK GCM2 GCSH GDAP1 GDF1 GDF2 GDI1 GDNF GFAP GFER GFM1 GFM2 GJA1 GJC2 GK GLB1 GLDC GLI2 GLI3 GLRA1 GLRA2 GLRB GLRX5 GLS GLUD1 GLUL GLYCTK GM2A GMPPA GMPPB GNA11 GNAI1 GNAO1 GNAQ GNAS GNB1 GNB5 GNE GNPTAB GNPTG GNRH1 GNS GOLGA2 GOSR2 GOT2 GP1BB GPAA1 GPC3 GPC4 GPHN GPR161 GPSM2 GPT2 GRIA1 GRIA2 GRIA3 GRIA4 GRID2 GRIK1 GRIK2 GRIN1 GRIN2A GRIN2B GRIN2D GRIN3A GRIN3B GRIP1 GRM1 GRM7 GRM8 GRN GSC2 GSPT2 GSS GTPBP2 GTPBP3 GUCY1A1 GUF1 GUSB GYS1 GYS2 H3-3A H3-3B HACE1 HADH HAL HARS2 HAX1 HCCS HCFC1 HCN1 HCN2 HCN4 HDAC1 HDAC4 HDAC8 HDAC9 HEATR5B HECTD4 HECW2 HEPACAM HERC1 HERC2 HESX1 HEXA HEXB HGSNAT HIBCH HIC1 HID1 HIP1 HIRA HIVEP2 HK1 HLA-B HLA-DPB1 HLA-DQB1 HLCS HMBS HMGCL HMGCS2 HNRNPDL HNRNPH2 HNRNPL HNRNPR HNRNPU HOXA1 HPD HPDL HPRT1 HRAS HRH3 HSD17B10 HSD17B3 HSD17B4 HSPB1 HSPD1 HTR1A HTR1D HTR3A HTRA1 HTRA2 HTT HUWE1 HYCC1 HYLS1 IARS1 IARS2 IBA57 IDH1 IDH2 IDS IDUA IER3IP1 IFIH1 IFT140 IFT54 IGBP1 IGF1 IGF1R IKBKG IL10 IL12A IL12B IL12RB2 IL17F IL17RA IL1RAPL1 IL23R IL27RA INO80 INPP4A INPP5E INPP5K INS INSR INVS IQCB1 IQSEC1 IQSEC2 IRF2BPL ISCU ITGA4 ITGB6 ITPA ITPR1 IVD JAKMIP1 JAM3 JMJD1C JRK KANK1 KANSL1 KARS1 KAT5 KAT6A KAT6B KAT8 KATNB1 KATNIP KCNA1 KCNA2 KCNA3 KCNA4 KCNAB1 KCNAB2 KCNB1 KCNB2 KCNC1 KCNC2 KCNC3 KCND2 KCND3 KCNH1 KCNH2 KCNH5 KCNH8 KCNIP1 KCNJ1 KCNJ10 KCNJ11 KCNJ13 KCNJ2 KCNJ6 KCNK4 KCNK9 KCNMA1 KCNQ1 KCNQ2 KCNQ3 KCNQ5 KCNT1 KCNT2 KCNV2 KCTD17 KCTD3 KCTD7 KDM2B KDM5B KDM5C KDM6A KDM6B KIAA0586 KIAA0753 KIAA1217 KIF11 KIF1A KIF1C KIF2A KIF4A KIF5A KIF5C KIF7 KIFBP KIRREL3 KISS1 KLF13 KLF8 KLHL15 KLHL20 KLHL7 KLLN KLRC4 KMT2A KMT2C KMT2D KMT2E KPNA7 KPTN KRAS KRIT1 KRT83 L1CAM L2HGDH LAGE3 LAMA1 LAMA2 LAMB1 LAMC3 LAMP2 LARGE1 LARS1 LARS2 LAS1L LBR LETM1 LGI1 LGI4 LHX1 LIAS LIG4 LINS1 LIPT1 LIPT2 LMAN2L LMBRD1 LMBRD2 LMNB1 LMNB2 LNPK LOC102724428 LONP1 LRFN2 LRP1 LRP2 LRP4 LRP5 LRPPRC LRRC37A2 LSS LYRM7 LYST MACF1 MADD MAF MAFB MAG MAGEL2 MAGI2 MAGT1 MAN1B1 MAN2B1 MANBA MAOA MAP2K1 MAP2K2 MAPK1 MAPK10 MAPK3 MAPK8IP1 MAPK8IP2 MAPK8IP3 MAPRE2 MAPT MARCHF6 MARS1 MARS2 MAST1 MAST3 MAST4 MATN4 MBD5 MBOAT7 MBTPS2 MC2R MCCC1 MCCC2 MCEE MCM4 MCOLN1 MCPH1 MCTP2 MDH1 MDH2 ME2 MECP2 MED11 MED12 MED13L MED17 MED23 MED25 MED27 MEF2C MEFV MEGF10 MEIS2 METTL23 MFF MFN2 MFSD2A MFSD8 MGAT2 MGME1 MGP MICAL1 MICU1 MID1 MID2 MINPP1 MIPEP MKS1 MLC1 MLLT3 MLX MLYCD MMAA MMAB MMACHC MMADHC MMUT MN1 MOCS1 MOCS2 MOGS MPC1 MPDU1 MPDZ MPI MPP7 MPV17 MRAP MRI1 MRPL44 MRPS16 MRPS22 MRPS7 MSX2 MT-CO3 MT-CYB MT-ND4 MT-ND5 MTFMT MTHFR MTHFS MTM1 MTNR1B MTO1 MTOR MTPAP MTR MTRFR MTRR MUSK MVK MYCN MYH1 MYH3 MYO5A MYO7B MYO9A MYOCD MYT1L NAA10 NAA15 NACC1 NADK2 NAGA NAGLU NAGS NALCN NANS NAPB NARS1 NARS2 NAXE NBAS NBEA NCDN NDE1 NDN NDP NDST1 NDUFA1 NDUFA10 NDUFA11 NDUFA12 NDUFA13 NDUFA2 NDUFA9 NDUFAF1 NDUFAF2 NDUFAF3 NDUFAF4 NDUFAF5 NDUFAF6 NDUFB11 NDUFB3 NDUFB9 NDUFS1 NDUFS2 NDUFS3 NDUFS4 NDUFS6 NDUFS7 NDUFS8 NDUFV1 NDUFV2 NECAP1 NECTIN1 NEDD4L NEK9 NELFA NEU1 NEUROD2 NEXMIF NF1 NFIA NFIX NFU1 NGLY1 NHEJ1 NHLRC1 NHS NID1 NIN NIPA1 NIPA2 NIPBL NKX2-1 NLGN1 NLGN3 NLGN4X NLRP3 NMNAT1 NNT NODAL NOL3 NONO NOP56 NOTCH3 NPAP1 NPC1 NPC2 NPHP1 NPHP3 NPHP4 NPRL2 NPRL3 NR2F1 NR4A2 NRAS NRROS NRXN1 NRXN2 NRXN3 NSD1 NSD2 NSDHL NSF NSRP1 NSUN2 NTNG1 NTRK2 NUBPL NUP107 NUP214 NUS1 OCLN OCRL OFD1 OGDHL OGT OPA1 OPA3 OPHN1 OSGEP OTC OTUD6B OTUD7A OTX2 OXR1 P4HTM PABPC1 PACS1 PACS2 PAFAH1B1 PAH PAK1 PAK3 PANK2 PARK7 PARP6 PARS2 PAX2 PAX6 PC PCCA PCCB PCDH12 PCDH19 PCDH7 PCDHB4 PCDHGC4 PCK1 PCLO PCNT PCYT2 PDCD10 PDE10A PDE4D PDE6D PDGFB PDGFRB PDHA1 PDHB PDHX PDP1 PDSS1 PDSS2 PDYN PET100 PEX1 PEX10 PEX11B PEX12 PEX13 PEX14 PEX16 PEX19 PEX2 PEX26 PEX3 PEX5 PEX6 PEX7 PGAP1 PGAP2 PGAP3 PGK1 PGM1 PGM2L1 PHACTR1 PHC1 PHF21A PHF6 PHF8 PHGDH PHIP PHOX2B PI4KA PIBF1 PIDD1 PIEZO2 PIGA PIGB PIGC PIGG PIGH PIGK PIGL PIGM PIGN PIGO PIGP PIGQ PIGS PIGT PIGU PIGV PIGW PIGX PIGY PIK3AP1 PIK3CA PIK3R2 PINK1 PIP5K1C PLA2G6 PLAA PLAGL1 PLCB1 PLEKHG2 PLK1 PLK4 PLP1 PLPBP PLXNA1 PLXND1 PMM2 PMPCA PMPCB PNKD PNKP PNPLA6 PNPLA8 PNPO PNPT1 PODXL POGZ POLA1 POLG POLG2 POLGARF POLR3A POLR3B POMGNT1 POMGNT2 POMK POMT1 POMT2 PORCN POU1F1 PPFIBP1 PPIL1 PPM1B PPM1D PPM1K PPOX PPP1R15B PPP1R3C PPP1R3F PPP2CA PPP2R1A PPP2R2B PPP2R5D PPP3CA PPT1 PQBP1 PRDM8 PRDX1 PREPL PRF1 PRICKLE1 PRICKLE2 PRIMA1 PRKAR1A PRKCG PRKDC PRKN PRKRA PRMT7 PRNP PRODH PROP1 PRPF8 PRPS1 PRRT2 PRSS12 PRTN3 PRUNE1 PSAP PSAT1 PSEN1 PSEN2 PSPH PTCD3 PTCH1 PTCHD1 PTEN PTF1A PTH PTPN11 PTPN22 PTPN23 PTPRD PTS PUM1 PURA PUS1 PYCR2 PYGL PYGM QARS1 QDPR QRICH1 RAB11A RAB11B RAB18 RAB27A RAB39B RAB3GAP1 RAB3GAP2 RAB5C RAC1 RAC3 RAD21 RAF1 RAI1 RALA RALGAPA1 RANBP2 RAP1A RAP1B RAPGEF2 RAPSN RARS1 RARS2 RASA1 RBBP8 RBFOX1 RBFOX3 RBM10 RBM8A RBPJ RECQL4 REEP1 RELN RERE RFC1 RFT1 RHEB RHOBTB2 RILP RLBP1 RLIM RMND1 RNASEH2A RNASEH2B RNASEH2C RNASET2 RNF113A RNF125 RNF13 RNF135 RNF2 RNF216 ROBO1 ROBO3 ROGDI RORA RORB RPGRIP1L RPH3A RPIA RPL10 RPS6KA3 RREB1 RRM2B RTN4IP1 RTTN RUBCN RUSC2 RXYLT1 RYR1 RYR2 RYR3 SACS SAMD12 SAMD9 SAMHD1 SARS1 SARS2 SASS6 SATB1 SATB2 SC5D SCAF4 SCAMP5 SCARB2 SCN10A SCN11A SCN1A SCN1B SCN2A SCN3A SCN3B SCN4A SCN5A SCN7A SCN8A SCN9A SCNM1 SCO1 SCO2 SDCCAG8 SDHA SDHAF1 SDHB SDHC SEC24C SEC24D SELENOI SEMA6B SEPSECS SERAC1 SERPINI1 SETBP1 SETD1A SETD1B SETD2 SETD5 SETX SGCE SGSH SH2B1 SHANK1 SHANK2 SHANK3 SHH SHOC2 SHQ1 SHROOM4 SIK1 SIN3A SIX3 SKI SLC12A1 SLC12A2 SLC12A3 SLC12A5 SLC12A6 SLC13A5 SLC16A1 SLC16A2 SLC17A5 SLC18A2 SLC19A2 SLC19A3 SLC1A1 SLC1A2 SLC1A3 SLC1A4 SLC20A2 SLC22A5 SLC25A1 SLC25A10 SLC25A12 SLC25A13 SLC25A15 SLC25A19 SLC25A20 SLC25A22 SLC25A3 SLC25A4 SLC25A42 SLC26A1 SLC2A1 SLC31A1 SLC32A1 SLC33A1 SLC35A1 SLC35A2 SLC35A3 SLC35C1 SLC37A4 SLC38A3 SLC39A8 SLC45A1 SLC46A1 SLC4A10 SLC52A2 SLC5A7 SLC6A1 SLC6A17 SLC6A19 SLC6A3 SLC6A4 SLC6A5 SLC6A8 SLC6A9 SLC7A6OS SLC9A1 SLC9A6 SLC9A9 SMAD2 SMAD4 SMARCA2 SMARCA4 SMARCB1 SMARCC2 SMARCE1 SMC1A SMC3 SMCHD1 SMG9 SMPD1 SMS SNAP25 SNAP29 SNCA SNF8 SNIP1 SNRPN SNX10 SNX14 SNX27 SOBP SON SOS1 SOX10 SOX11 SOX17 SOX2 SOX3 SOX5 SPAST SPG11 SPG21 SPG7 SPINK5 SPR SPRED1 SPRY4 SPTAN1 SPTBN1 SPTBN2 SPTBN4 SQSTM1 SRCAP SRD5A3 SRPX2 SSR4 SSTR5 ST3GAL3 ST3GAL5 ST7 ST8SIA2 STAG1 STAMBP STAR STARD7 STARD9 STIL STRADA STUB1 STX11 STX16 STX1A STX1B STXBP1 STXBP2 STYXL1 SUCLA2 SUCLG1 SUCO SUFU SUMF1 SUOX SURF1 SV2A SYN1 SYN2 SYNCRIP SYNE1 SYNGAP1 SYNJ1 SYP SYT1 SYT14 SYT2 SZT2 TAC3 TACO1 TACR3 TAF1 TAF2 TAF8 TAFAZZIN TANC2 TANGO2 TARDBP TARS2 TAT TBC1D20 TBC1D24 TBC1D2B TBC1D7 TBCD TBCE TBCK TBK1 TBL1XR1 TBR1 TBX1 TBX18 TBX19 TCF4 TCIRG1 TCTN1 TCTN2 TCTN3 TDP2 TECPR2 TECR TEFM TELO2 TET3 TFAP2A TFCP2 TFE3 TGDS TGIF1 TGM6 TH THAP11 TIAM1 TIMM50 TIMM8A TIMMDC1 TK2 TMEM106B TMEM126A TMEM126B TMEM138 TMEM165 TMEM216 TMEM222 TMEM231 TMEM237 TMEM63B TMEM67 TMEM70 TMLHE TMTC3 TMX2 TNK2 TNPO2 TNRC6A TOE1 TP53RK TPK1 TPP1 TPRKB TRA2B TRAF3IP2 TRAF7 TRAK1 TRAPPC11 TRAPPC12 TRAPPC4 TRAPPC6B TRAPPC9 TRDN TREM2 TREX1 TRIM8 TRIO TRIP12 TRIP13 TRIT1 TRMT10A TRMU TRNT1 TRPM3 TRPM6 TRPS1 TRRAP TSC1 TSC2 TSEN15 TSEN2 TSEN34 TSEN54 TSFM TSHR TSPAN7 TSPO TTC19 TTC21B TTI2 TTPA TTR TUBA1A TUBA3E TUBA8 TUBB TUBB2A TUBB2B TUBB3 TUBB4A TUBG1 TUBGCP2 TUBGCP4 TUBGCP6 TUFM TUSC3 TWIST1 TWNK TXN2 TXNRD1 TYMP TYROBP U2AF2 UBA5 UBAC2 UBAP2L UBB UBE2A UBE3A UBE3B UBQLN2 UBR1 UBR7 UBTF UCP2 UFC1 UFD1 UFM1 UFSP2 UGDH UGP2 UMPS UNC13D UNC80 UPB1 UPF3B UQCC2 UQCC3 UQCRB UQCRC2 UQCRQ UROC1 USP18 USP25 USP27X USP7 USP9X VAMP1 VAMP2 VANGL1 VARS1 VARS2 VCP VDR VLDLR VMA22 VPS11 VPS13A VPS13B VPS50 VPS53 VRK1 VRK2 WAC WARS2 WASF1 WASHC4 WASHC5 WDFY3 WDR19 WDR26 WDR37 WDR45 WDR45B WDR62 WDR73 WDR81 WFS1 WNK3 WWOX XK XPA XPC XPNPEP3 XPR1 XRCC1 YAP1 YARS2 YEATS2 YIF1B YIPF5 YWHAE YWHAG YY1 ZBTB18 ZBTB20 ZBTB47 ZC3H14 ZC4H2 ZDHHC15 ZDHHC9 ZEB2 ZFP57 ZFYVE26 ZFYVE27 ZIC2 ZMIZ1 ZMYM2 ZMYM3 ZMYND11 ZMYND12 ZNF142 ZNF335 ZNF41 ZNF423 ZNF592 ZNF674 ZNF711 ZNF81 ZNFX1 ZNHIT3 ZSWIM6

Column: 12916_2025_4605_MOESM5_ESM.xlsx-Sheet1-ACSL4
Genes (50): ACVRL1 ALAD ASAH1 BCKDHB CACNA2D1 DDC ELOVL4 ENG FA2H FASN FOXH1 GAA GABBR1 GABBR2 GABRA1 GABRA2 GABRA3 GABRA5 GABRA6 GABRB1 GABRB2 GABRB3 GABRD GABRR1 GAD1 GBA1 GBA2 GLB1 GOT2 GRIK1 GRIK2 GRM1 GRM8 HPD HSD17B3 KCNK4 KCNK9 MAN2B1 MDH1 NMNAT1 PANK2 PARK7 PHF8 SLC17A5 SLC1A1 SLC1A2 SLC1A3 SLC1A4 SMPD1 VDR
